Paper: PMC3039571
Source: Rummagene, which extracts columns of genes from supplementary tables. Genes are given as human symbols even where the study used another organism, and not in the table's order.

Column: 1471-2199-12-5.nxml--Gene
Caption: agreement with GeNorm and NormFinder, the most stably expressed gene in the study (table **3**)  Candidate reference genes stability results using qBaseplus softwareGAPDHHPRTRPL32SDHAUBB
Genes (7): B2M, RPL32, UBB, HPRT1, GAPDH, ACTB, SDHA

Column: 1471-2199-12-5.nxml--Reference_target
Caption: agreement with GeNorm and NormFinder, the most stably expressed gene in the study (table **3**)  Candidate reference genes stability results using qBaseplus softwareGAPDHHPRTRPL32SDHAUBB
Genes (5): GAPDH, SDHA, RPL32, UBB, HPRT1
